Paper: PMC11237091
Gene lists read by software from the paper's tables and supplementary files (Rummagene). Names were converted to human gene symbols, whatever the organism studied; row order is not kept.

Column: 41419_2024_6882_MOESM2_ESM.docx-0-Name
Genes (5): GAPDH, MAP2K6, RAC3, RPS6KA2, YBX1
